Paper: PMC8452624
Gene lists read by software from the paper's tables and supplementary files (Rummagene). Names were converted to human gene symbols, whatever the organism studied; row order is not kept.

Column: 41467_2021_25709_MOESM25_ESM.xlsx-Figure_6d-Figure_6d
Genes (41): ACTR8 DCLRE1B ERCC4 ERCC8 FANCE FTO GADD45A GTF2H2 GTF2H2C H4C14 LIG3 MAD2L2 MLH1 MMS19 MORF4L1 MSH6 MTOR PARP9 PMS2 POLD3 POLG PPIE RAD21L1 RAD51D RAD54B RAD54L RFWD3 RMI2 SLX4 SUMO3 TAOK3 TENT4A TP53 TTC5 UBE2T UPF1 USP1 USP7 WDR48 XPC ZSWIM7

Column: 41467_2021_25709_MOESM15_ESM.xlsx-ST15-Unnamed_13
Caption: and MET fusion products (Fig. 4, Supplementary Fig. 9, and Supplementary Data 6, 11, **12**)  Supplementary Dataset 12
Genes (12): ANKS1B B4GALT1 CAPZA2 CDKN2A CEP89 CTDSP2 ECT2 GPATCH8 GPC6 MET OLFM3 YEATS2

Column: 41467_2021_25709_MOESM15_ESM.xlsx-ST15-Unnamed_15
Caption: and MET fusion products (Fig. 4, Supplementary Fig. 9, and Supplementary Data 6, 11, **12**)  Supplementary Dataset 12
Genes (9): BAG1 CLPB GNAO1 GPR180 MCF2L2 MET MLLT3 OS9 SHISA6

Column: 41467_2021_25709_MOESM13_ESM.xlsx-ST13-Unnamed_21; 41467_2021_25709_MOESM13_ESM.xlsx-ST13-Unnamed_24; 41467_2021_25709_MOESM13_ESM.xlsx-ST13-Unnamed_33; 41467_2021_25709_MOESM13_ESM.xlsx-ST13-Unnamed_34
Caption: matched germline WGS data other than those associated with the hypermutator case (Supplementary Data **10**)  Supplementary Dataset 10
Genes (40): ANK1 ASPM ATP7B CBFA2T3 CCNE1 CDH23 CHD4 CHD7 CHEK2 CUX1 DNAH5 EGFR EPAS1 EPS15 ERCC2 ERCC6 FANCG FANCM FGFR1 GNAS IDH1 JAK2 KMT2C LRIG3 MRE11 PLEC POLH PRDM16 PTCH1 RANBP17 RBM15 RELN ROS1 RYR1 SH3GL1 SMO TBX3 TREX1 TSHR WRN

Column: 41467_2021_25709_MOESM7_ESM.xlsx-ST7-Unnamed_14
Caption: alterations. Recurrent large segment alterations in RIG pedRTK I cases included Ch.1p loss (10/25, **4**)  Supplementary Dataset 4
Genes (256): ABHD18 ACTN4 ADGRB3 ADGRL3 ADGRV1 AGR3 AKAP9 ANKFN1 ANKS1B APOBEC3G ARAP2 ARHGAP15 ARHGAP39 ARHGEF10 ARL5A ATP10A ATP7B ATP8A2 ATP9A BABAM1 BEGAIN BUB1B C12orf56 CACNA1A CACNA2D1 CAPZA2 CCDC178 CDC42BPA CDH12 CDH13 CDH18 CDK17 CDK8 CEP290 CHODL CLMP CLPB CLXN CMYA5 CNGB3 COQ10A CPAMD8 CPED1 CPLANE1 CREG1 CSF1 CSMD3 CSNK1A1L CTTNBP2 DBT DCC DHX36 DMD DNAH5 DNAH6 DPY19L2 DUSP10 DUSP6 ECT2 EFNA5 ELMO1 ELOVL6 ENAH EPC2 EPHA5 ETV1 EYS EZH2 FAM3C FARP1 FARS2 FBXW11 FGF18 FGF9 FNBP1L FOXP2 FRS2 GATA3 GLYR1 GMDS GNS GPATCH8 GPC5 GPC6 GPM6B GPR137C GRIP1 GRM8 HDC HEXIM2 HFM1 HIP1 HLF HMGA2 HS6ST3 HTR7 IGSF21 INHBC IRAK3 ITFG1 KAT6A KAZN KCNIP4 KCNK10 KCTD16 KIF1B KIF3B KLF12 KMT2D KRT8 KRT80 KSR2 KYNU LAMA4 LETM1 LGR5 LINGO2 LNX1 LPA LPP LRIG3 LRP1B LRRC27 LRRC4C LRRC8B LRRC9 LYPD6B MAGI2 MAN1A2 MATR3 MBTPS1 MC2R MECP2 MET METTL24 METTL25 MIPEP MKLN1 MTHFD2L MTMR7 MYL6B NAALADL2 NALCN NAV3 NCAPH2 NEK3 NEMP1 NFIA NLGN1 NMT1 NMU NPAS3 NRG3 NRXN3 NSMCE2 NUDT21 OLFM3 OSCP1 OVGP1 PAICS PCDH9 PDE6A PDGFB PDGFRA PEG10 PI4KA PICK1 PIK3C2B PLEKHG3 POLE2 POR POT1 PPM1H PPP2R2B PPP3CB PRAG1 PRMT2IP PRMT8 PTPRB PTPRG PTPRR PUS7 QKI R3HDM2 RABGAP1L RASGRP3 RBM19 RBPMS2 RGS6 RHOBTB1 RNF2 RNMT RORA RP1L1 RPS6KA5 SCFD2 SCUBE1 SEC23A SEMA3D SEMA6D SETD2 SGCZ SHISA6 SHQ1 SLC12A2 SLC1A4 SLC20A2 SLC30A6 SLC43A2 SLC7A7 SLC8A1 SLC9A3 SMAD7 SMG6 SNTG1 SNX12 SP140L SPECC1 SPRING1 SPTB SRP72 SSBP2 ST6GALNAC3 ST7 ST8SIA5 STATH SUN1 SYT1 TANC2 TBC1D4 TBL1XR1 TBX1 TECRL TFF2 TMEM106B TMEM132E TMEM144 TMEM200A TMEM234 TNIK TPTE TRPV2 TUSC3 UBE2D3 UBN2 UGGT1 UGGT2 USP28 VIT WDHD1 XXYLT1 YEATS2 ZC2HC1C ZC3H6 ZGLP1 ZNF391

Column: 41467_2021_25709_MOESM7_ESM.xlsx-ST7-Unnamed_15
Caption: alterations. Recurrent large segment alterations in RIG pedRTK I cases included Ch.1p loss (10/25, **4**)  Supplementary Dataset 4
Genes (204): ABCB4 ABCC4 ABHD18 ADAMTS12 ADGRB3 ADGRL3 ADGRV1 AGAP2 ANKS1B ANXA2 ARHGAP15 ASIC4 ATF6 ATP10A ATP23 ATP8A2 ATP9A BCAR3 BCKDHB BCOR BICD1 BTG1 BUB1B C12orf42 C12orf56 C3 CACNA1A CACNA2D1 CALR CAPN5 CDH13 CDHR3 CDK8 CEP89 CHIC2 CLTA CLXN CMYA5 CNGB3 COQ10A CPED1 CPLANE1 CSF1 CSF1R CSMD1 CSNK1A1L CYP3A5 DAB1 DBX2 DCUN1D4 DHX36 DIP2B DNAH5 DNMT1 DPY19L2 EFNA5 ELMO1 ELOVL6 EVI5 EXOSC10 FAM171A2 FARP1 FARS2 FBXW11 FGF18 FGF9 FIP1L1 FNBP1L FNDC3B FOXP2 GATA3 GNAO1 GPC6 GPM6B HEXIM2 HIP1 HLF HTR7 IBTK IGSF21 IL16 ING3 INHBC IRAK3 KAT6A KAZN KCNIP4 KCNK10 KIAA0319L KIT KLF12 KMT2D KRT83 KSR2 KYNU LNX1 LPP LRP1B LRRC27 LRRC4C LYPD6B MAP3K12 MAPK8 MAPKAPK5 MC2R MECP2 METTL24 METTL25 MGAT4C MIA2 MIPEP MKLN1 MON2 MRPL21 MSRB3 MTUS2 MVK NAALADL2 NECAB2 NEMP1 NLGN1 NPEPPS NRXN3 NUDT21 OLFM3 OS9 OVGP1 OXA1L PAAF1 PCDH9 PDGFRA PFKM PHYKPL PI4KA PPM1H PRICKLE1 PRMT8 PTPRB QKI R3HDM2 RARG RASGRF2 RASGRP3 RGS6 RIMBP2 RNMT RORA RP1L1 RPH3A RPS6KA5 SCFD2 SETD2 SGCB SIL1 SLC12A2 SLC1A4 SLC20A2 SLC30A6 SLC8A1 SLC9A3 SMAD7 SMG6 SP140L SPECC1 SPTB SRGAP1 SRPX2 ST6GALNAC3 ST7 SUN1 SV2C TAFA2 TANGO6 TBC1D7 TBL1XR1 TBX5 TECRL TFF2 TMEM106B TMEM144 TMEM200A TMEM260 TMOD3 TNIK TOP1MT TRPV2 TSFM TXNRD1 UBL3 UBN2 UGGT1 UGGT2 USP28 VIT XKR6 XXYLT1 YEATS2 ZC2HC1A ZFHX3 ZGPAT ZMYM2 ZNF326 ZNF391 ZNF407

Column: 41467_2021_25709_MOESM12_ESM.xlsx-ST12-Unnamed_2
Caption: the nine non-hypermutator WGS cases with matched germline data are shown in Supplementary Data **9**  Supplementary Dataset 9
Genes (737): ABCA10 ABCA13 ABCC9 ABHD12 ABLIM3 ADAM18 ADAMTS16 ADCY10 ADGRF3 ADGRG5 ADGRL1 ADGRL4 ADNP2 AEBP1 AFAP1 AFAP1L1 AFF1 AFG2B AGAP1 AGBL3 AGBL5 AGTPBP1 AGTR2 AIP AK5 AKAP6 AKIRIN1 ALG2 ALOX5 ALOXE3 ALPK2 AMD1 AMOT ANGEL2 ANKFY1 ANKRD17 AOC2 APOB APOBEC3B ARFRP1 ARHGAP24 ARHGAP28 ARHGAP36 ARHGAP45 ARHGEF5 ARID4A ARL14 ARPC4-TTLL3 ARX ASB10 ATG14 ATIC ATOH8 ATP13A5 ATP1A1 ATP2A2 ATP5MF-PTCD1 ATP6V1A ATP6V1C1 ATP7B ATXN7L3B AUTS2 AVIL BEAN1 BFAR BICRA BIRC3 BMERB1 BPI BRK1 C11orf24 C1QTNF8 C5orf47 C6orf15 C7 CACNA1C CALHM5 CALN1 CAPN1 CASK CASS4 CCDC169-SOHLH2 CCDC170 CCDC191 CCDC88A CCL22 CCN5 CCNB1 CCR7 CD1C CD93 CDC16 CDC25A CDHR3 CDKL3 CEACAM3 CENPW CEP192 CEP290 CERS3 CFHR1 CHAF1A CIAPIN1 CKAP5 CLASP1 CLCNKB CLDN18 CLEC2B CLIC5 CLXN CMC1 COBLL1 COL5A1 COL6A5 COL8A2 COX18 CPSF7 CRABP1 CRABP2 CRIM1 CRPPA CRTC2 CSF1 CSF2RB CSPG4 CTCF CTSB CUL9 CXCL17 CYP27B1 CYRIA CYTH3 DCAF1 DCBLD1 DCDC2B DCHS1 DCN DDRGK1 DDX19A DET1 DHCR24 DHRS7 DIAPH1 DIS3L2 DLEC1 DLG3 DLG4 DLGAP2 DNAH12 DNAH14 DNAH3 DNAH6 DNAH7 DNAH9 DNAJC25 DNAJC3 DNAJC7 DOCK1 DPF1 DPPA4 DQX1 DRC10 DSCAML1 DTX3L DYNC1I1 EBAG9 EFNB1 EIF1AY EIF3J ELAC2 ELAPOR1 ELL2 ENAH ENGASE ENPEP EPB41L4B EPG5 EPS8 EPYC ERGIC3 ERI1 ERICH5 ERN1 ERP29 ERVV-1 ESRP1 EYA1 F2RL3 F8 FAM131B FAM13A FAM222B FANK1 FARP1 FAT3 FBXL18 FBXL20 FBXO41 FBXO46 FGF9 FIGNL2 FLNC FMN1 FMR1 FOXH1 FOXO4 FRMPD1 FTSJ3 FUT5 FUT9 GABRB2 GADD45B GALNT8 GAS2L3 GCM2 GHR GLIPR1L2 GLIS3 GLP1R GNA13 GNAO1 GNG11 GPD1L GPM6A GPN3 GPT GRAMD1A GRB10 GREB1 GRIN2A GRIP1 GRM3 GRM5 GSX2 GUCY2C GYS1 HAAO HAS3 HAUS3 HAUS5 HCN3 HDAC4 HDX HELB HELZ HELZ2 HIF1AN HIPK2 HK3 HLA-DOA HMCN1 HMX2 HNF4A HNF4G HNRNPF HNRNPH2 HNRNPU HOMER2 HPGDS HS6ST3 HTR7 IARS1 ICOSLG IFT54 IGFBP1 IGFBP5 IGFN1 IL22RA1 IL27RA IL36A IL36G ING1 INHBA INSRR IRAK3 ITGA11 ITGAL JADE3 JAG2 JARID2 JCAD JMJD6 KAT2A KAT6A KCNA4 KCNA7 KCNJ6 KCNN2 KCNT2 KIAA0040 KIAA1217 KIAA1549 KIF13A KIF5C KIFC2 KIRREL2 KLHDC7A KLHL25 KLK13 KLK5 KLRG2 KMT2C KRT8 KRTAP19-3 LAMP1 LARP4B LDLRAD2 LEPR LHFPL5 LILRB2 LIN28A LMBRD2 LPA LPAR2 LPIN1 LRP2 LRRC7 LRTM3 LRTOMT LTBP4 MADCAM1 MAFB MAMDC4 MAP1B MAP3K6 MAP4K1 MAP6D1 MAP7D3 MAPK8IP3 MAPKAP1 MARK4 MASP1 MAST4 MBD5 MCF2L2 MCHR2 MCOLN2 MED13L MEN1 MET METTL9 MGA MIB1 MKLN1 MLPH MMP2 MOB3B MOCOS MPG MPV17L MSH6 MSR1 MTBP MTLN MTX3 MUC16 MUC17 MUC5B MUC6 MUC7 MXRA8 MYB MYBPHL MYH13 MYH4 MYO15A MYO3B MYO5B MYO9B MYOM3 MYOZ3 MYSM1 MYT1 MYT1L NAA11 NAMPT NBPF15 NCKAP5L NCOA1 NDUFB4 NEMP2 NES NF1 NFATC4 NFKB1 NHLRC4 NLRP2 NLRP5 NMUR1 NOA1 NOD2 NOS1AP NOTCH1 NOTCH3 NOTUM NPTX1 NR2F1 NR4A2 NRXN1 NRXN3 NSD2 NSUN4 NUP153 NUP210 NUP210L NUP214 NXPH2 OLFM1 ONECUT2 OR10AG1 OR11A1 OR14C36 OR2M4 OR2Y1 OR4C12 OR4C15 OR4M1 OR52B6 OR56B1 OR5M8 OR5T3 OR6S1 OR7G3 OSM OTUB2 OTUD7B PA2G4 PABPC1 PABPC3 PACSIN1 PAICS PAPPA PCDH19 PCDHGA1 PCDHGA6 PCDHGB3 PCNX3 PCP4 PDE4DIP PDGFRA PDZD7 PELO PEPD PES1 PEX1 PEX11B PFKP PHF7 PI4KA PIGZ PLAG1 PLAUR PLCH2 PLS3 PLXDC1 PLXNA1 PMS1 PNPLA8 POFUT3 POLDIP3 POLR3A POLR3F POP1 POPDC1 POU2AF1 PPP1CC PPP1R3A PPP1R9A PPP2R5A PRAMEF4 PRB2 PRDM9 PREX2 PRKACG PRKCD PROS1 PRP4K PRRC2A PRSS16 PRUNE2 PSD3 PSG3 PSMD11 PTEN PTH2 PTN PTPN11 PTPN3 PTPN7 PUS7 RAB3IL1 RAD18 RAET1G RALGAPB RAPGEF2 RAPGEF5 RARA RASSF1 RBAK RBL2 RBM24 RCBTB1 RCOR3 RCVRN RDX RECQL4 REEP1 RERE RGSL1 RHBDD1 RHOXF1 RIPOR2 RNF113A RNF148 RORC RPA4 RPGR RPS6KB1 RRAGC RSL1D1 RYR2 S1PR3 SACK1H SBF2 SCAPER SCN3A SCNN1A SCNN1G SCRN1 SDCCAG8 SDK2 SDR16C5 SELE SEMA3E SERPINA1 SERPINB5 SERPINB7 SERPINF2 SETD5 SEZ6L2 SGK1 SH2D5 SH3PXD2A SHISAL1 SHOC1 SIPA1L1 SIPA1L3 SIX1 SLC11A2 SLC13A3 SLC14A2 SLC16A3 SLC22A10 SLC26A9 SLC31A1 SLC35B4 SLC35D1 SLC37A2 SLC38A2 SLC39A8 SLC46A2 SLC4A7 SLC6A15 SLC6A6 SLCO1B3-SLCO1B7 SLIT2 SMG9 SNX14 SNX7 SP4 SPAG8 SPAM1 SPANXC SPATA21 SPIN2B SPIN3 SPRED2 SPRR4 SRD5A1 SRI SRPK3 SRSF8 SRXN1 SSTR1 SSUH2 SSX7 ST14 ST3GAL2 ST8SIA3 STARD13 STK36 STK40 STT3B STX1B STYX SULT1B1 SWT1 SYNPO SYNPO2 SYT1 SYT10 TAB1 TAOK2 TAPT1 TARDBP TARS3 TBC1D15 TBC1D20 TBC1D26 TBC1D5 TBCCD1 TDG TFDP2 TGFBI TGFBR2 TGM1 THBS4 THRA TIGD4 TIMCC TIMM44 TINCR TJP1 TLR7 TLX1 TMEM234 TMEM38A TMPRSS11B TMPRSS4 TMTC4 TNFRSF25 TNFSF15 TNKS2 TNRC6A TNXB TOGARAM1 TOPAZ1 TOPORS TOR4A TP53 TPM4 TRA2B TRAPPC12 TRIM15 TRIM3 TRIM44 TRIM5 TRIM58 TRIM59 TRIP13 TRPC1 TRPM2 TRPM3 TRPM5 TSEN54 TTC28 TTC29 TTN TUFM UBE2J2 UBE2O UBE3C UBN2 UBXN7 UCP1 UGT2B10 UGT2B4 ULK1 ULK2 UNC80 USP2 USP53 USP6NL USP9X UTRN UTS2B VAPA VCAN VEGFB VEGFD VIPR2 VMAC VPS13A VRK2 VWCE WASHC1 WASL WDR46 WIPF1 WNK3 XKR6 YBEY YTHDF2 YTHDF3 ZAN ZBED2 ZBTB20 ZBTB37 ZBTB44 ZC3HAV1 ZC4H2 ZCCHC18 ZCCHC8 ZDBF2 ZDHHC21 ZFHX3 ZFHX4 ZFP57 ZGLP1 ZGPAT ZIC1 ZMAT3 ZNF100 ZNF215 ZNF281 ZNF324 ZNF430 ZNF432 ZNF44 ZNF444 ZNF446 ZNF485 ZNF500 ZNF536 ZNF572 ZNF609 ZNF619 ZNF652 ZNF665 ZNF672 ZNF684 ZNF707 ZNF716 ZNF765 ZNF813 ZNF827 ZNF845

Column: 41467_2021_25709_MOESM11_ESM.xlsx-ST11-Unnamed_2
Caption: Focal genetic alterations in the RIG cohort were analyzed using available WES/WGS data from 1**8**  Supplementary Dataset 8
Genes (38): ACO2 AHNAK2 AKAP9 BRAF C3AR1 CLEC4M COMMD4 DACH1 DENND3 FCGR3A FIP1L1 FLNC H3-3A KMT2D LCE3D MUC20 MUC21 MUC4 NF1 OR9G4 PBRM1 PDGFRA PIK3CA PRDM14 PTPN11 RAB11B RANBP2 RB1 SH3BP4 SMARCA4 SPTA1 SRA1 TAS2R30 TENM3 TP53 VCX ZNF430 ZNF469
